Gene lists read by software from the paper's tables and supplementary files (Rummagene). Names were converted to human gene symbols, whatever the organism studied; row order is not kept.

Genes (8): FLNA STK40 COL1A1 BAP1 ACTA2 PKN2 HPRT1 GAPDH
Column: 44161_2026_897_MOESM2_ESM.xlsx-Suppl_Table_9-Human_TaqMan_assays_primers_used_in_qPCR

Genes (6): THBS1 FAP POSTN FN1 COL3A1 BMP1
Column: 44161_2026_897_MOESM13_ESM.xlsx-Ext_Data_Fig6r-Unnamed_3; 44161_2026_897_MOESM13_ESM.xlsx-Ext_Data_Fig6r-Unnamed_5

Genes (10): TNFAIP6 IFI6 NECTIN4 CCL26 HSPA1B HSD11B1 MT2A HSPA6 IGSF6 CCL5
Column: 44161_2026_897_MOESM13_ESM.xlsx-Ext_Data_Fig6s-Unnamed_3; 44161_2026_897_MOESM13_ESM.xlsx-Ext_Data_Fig6s-Unnamed_5

Paper: PMC13759305
